Source: Rummagene, which extracts columns of genes from supplementary tables. Genes are given as human symbols even where the study used another organism, and not in the table's order.

Genes (5): MYH2, MYH4, MYH3, MYH7, MYH1
Column: ejtm-29-3-8402.nxml--Genes
Caption: Other fibers have been described, but those are generally muscle specific and/or not abundant (**Table 1**)  Myosin heavy chain proteins detected in rodents and their expression patternsMYH2MYH1MYH4MYH7MYH3

Paper: PMC6767934
